Paper: PMC4177369
Gene lists read by software from the paper's tables and supplementary files (Rummagene). Names were converted to human gene symbols, whatever the organism studied; row order is not kept.

Column: NIHMS620985-supplement-2.xlsx-Supplementary_Table_1-Supplementary_Table_1_-_Candidate_gene_lists_grouped_by_non-redundant_functional_classification
Caption: upregulation of genes associated with apoptosis and dysregulation of genes associated with macrophage activation (**Supplementary Table 1**)
Genes (81): ABCF1 AIMP1 BCL6 C3 C4A C5 CARD18 CCL1 CCL11 CCL13 CCL15 CCL16 CCL17 CCL18 CCL19 CCL2 CCL20 CCL21 CCL23 CCL24 CCL25 CCL26 CCL3 CCL4 CCL5 CCL7 CCL8 CCR1 CCR2 CCR3 CCR4 CCR5 CCR6 CCR7 CCR8 CCR9 CD40LG CEBPB CRP CX3CR1 CXCL1 CXCL10 CXCL11 CXCL12 CXCL13 CXCL14 CXCL2 CXCL3 CXCL5 CXCL6 CXCL8 CXCL9 CXCR1 CXCR2 IL10 IL10RA IL10RB IL13 IL13RA1 IL17C IL1A IL1B IL1R1 IL1RN IL22 IL36A IL36B IL36G IL36RN IL37 IL5 IL5RA IL9R LTA LTB LTB4R MIF SPP1 TNF TOLLIP XCR1

Column: NIHMS620985-supplement-2.xlsx-Supplementary_Table_1-Unnamed_2
Caption: upregulation of genes associated with apoptosis and dysregulation of genes associated with macrophage activation (**Supplementary Table 1**)
Genes (77): ABL1 AKT1 BAD BAG1 BAG3 BAK1 BAX BCL10 BCL2 BCL2A1 BCL2L1 BCL2L10 BCL2L11 BCL2L2 BFAR BID BIK BIRC2 BIRC3 BIRC5 BIRC6 BNIP2 BNIP3 BNIP3L BRAF CASP1 CASP10 CASP14 CASP2 CASP3 CASP4 CASP6 CASP8 CD27 CD40 CD40LG CD70 CFLAR CIDEA CIDEB CRADD CYCS DAPK1 DFFA DIABLO FADD FAS FASLG GADD45A HRK IGF1R IL10 LTA LTBR MCL1 NAIP NFKB1 NOD1 NOL3 PYCARD RIPK2 TNF TNFRSF10A TNFRSF10B TNFRSF1A TNFRSF1B TNFRSF21 TNFRSF25 TNFRSF9 TNFSF8 TP53 TP53BP2 TP73 TRADD TRAF2 TRAF3 XIAP

Column: NIHMS620985-supplement-2.xlsx-Supplementary_Table_1-Unnamed_4
Caption: upregulation of genes associated with apoptosis and dysregulation of genes associated with macrophage activation (**Supplementary Table 1**)
Genes (89): AGER AIM2 BCL2 BCL2L1 BIRC2 BIRC3 CARD18 CARD6 CASP1 CASP5 CASP8 CCL2 CCL5 CCL7 CD40LG CFLAR CHUK CIITA CTSB CXCL1 CXCL2 FADD HSP90AA1 HSP90AB1 HSP90B1 IFNB1 IFNG IKBKB IKBKG IL12A IL12B IL18 IL18BP IL18R1 IL18RAP IL1A IL1B IL33 IL6 IRAK1 IRAK4 IRF1 IRF2 MAP3K7 MAPK1 MAPK11 MAPK12 MAPK13 MAPK3 MAPK8 MAPK9 MEFV MYD88 NAIP NFKB1 NFKBIA NFKBIB NLRC4 NLRC5 NLRP1 NLRP12 NLRP3 NLRP4 NLRP5 NLRP6 NLRP9 NLRX1 NOD1 NOD2 P2RX7 PANX1 PEA15 PSTPIP1 PTGS2 PYCARD PYDC1 RELA RIPK1 RIPK2 SUGT1 TAB1 TAB2 TIRAP TNF TNFSF11 TNFSF14 TNFSF4 TRAF6 TXNIP

Column: NIHMS620985-supplement-2.xlsx-Supplementary_Table_1-Unnamed_6
Caption: upregulation of genes associated with apoptosis and dysregulation of genes associated with macrophage activation (**Supplementary Table 1**)
Genes (41): APOA2 ARG1 ATF3 CCR7 CD14 CD163 CD209 CD302 CD36 CLEC4M CTSC CXCL8 CXCR4 FCGR1A HIF1A HMGB1 IDO1 IL15RA IL1R2 IL21R IL2RA IL7R INHA INHBA MAF MRC1 MSR1 NOS2 PSMB8 PSMB9 PTGS1 PTX3 SPHK1 TGFB1 TLR1 TLR2 TLR4 TLR5 TLR6 TLR8 TLR9

Column: NIHMS620985-supplement-2.xlsx-Supplementary_Table_1-Unnamed_8
Caption: upregulation of genes associated with apoptosis and dysregulation of genes associated with macrophage activation (**Supplementary Table 1**)
Genes (31): AKT1 CRKL CXCL10 IFNAR1 IFNGR1 IFNGR2 IL2RG IRF1 IRF2 IRF3 IRF4 IRF5 IRF6 IRF7 IRF8 IRF9 ISG15 JAK1 JAK2 JAK3 PIK3CD SOCS1 SOCS2 SOCS3 STAT1 STAT2 STAT3 STAT4 TBK1 TIRAP TYK2

Column: NIHMS620985-supplement-2.xlsx-Supplementary_Table_2-Unnamed_1
Caption: upregulation of genes associated with apoptosis and dysregulation of genes associated with macrophage activation (**Supplementary Table 1**)
Genes (39): ALPL ANXA3 APLP2 CD177 CLEC4D CST7 CTSS CYBC1 CYSTM1 DAZAP2 FCGR3B FKBP1A HP IFITM3 IL1R2 IQSEC1 LCN2 LILRA5 LTA4H MBOAT7 MCEMP1 NARF PPT1 RETN RGS3 RTN3 S100A12 S100A8 S100A9 S100P SCO2 SLPI SNX3 STOM TPD52L2 UPP1 VNN2 WDR1 ZDHHC19

Column: NIHMS620985-supplement-2.xlsx-Supplementary_Table_2-Unnamed_5
Caption: upregulation of genes associated with apoptosis and dysregulation of genes associated with macrophage activation (**Supplementary Table 1**)
Genes (46): ADD3 BIRC3 CD36 CD4 CIRBP CLEC7A CLK1 CSDE1 CSNK2A1 CTCF CXCL8 DDX3Y EIF1AY ELF1 ETS1 FCGR2C FLI1 GANAB GIMAP6 GOLGA8A HLA-DRB1 IKZF1 IL2RB KDM2A LEF1 LUC7L2 MATR3 MCL1 MS4A1 NONO NRSN1 P2RY10 PRKACB PRKCB PTPRC RASGRP1 RPS4Y1 SLFN5 ST6GAL1 TAGAP TC2N TOB1 TRABD2A TRAPPC6A UBE2V1 ZBTB18

Column: NIHMS620985-supplement-2.xlsx-Supplementary_Table_2-Unnamed_9
Caption: upregulation of genes associated with apoptosis and dysregulation of genes associated with macrophage activation (**Supplementary Table 1**)
Genes (30): ANTKMT C4BPA CASP5 CBS CD177 CD274 CNIH4 ECT2 FAAP20 FFAR3 GALNT14 GOLGA6L4 HP IFI27 IFITM3 INSL3 LCN8 NDUFA12 NPIPA2 NPIPA3 NPIPA5 ODAPH OSTC PDCD6 RASA4B RGS3 SLC26A8 STOM UBE2V1 WTAP
